Source: Rummagene, which extracts columns of genes from supplementary tables. Genes are given as human symbols even where the study used another organism, and not in the table's order.

Genes (9): CYP4F3, VEGFA, MMP9, IL10, IL6, TLR4, IL12A, TLR2, IL17A
Column: DataSheet_1.docx-1-Gene
Caption: diseases were identified. These genes and their single nucleotide polymorphisms (SNPs) are recorded in **Table S1**  Click here for additional data file

Paper: PMC8446658
